Source: Rummagene, which extracts columns of genes from supplementary tables. Genes are given as human symbols even where the study used another organism, and not in the table's order.

Genes (50): ADAMTS7, ADGRA2, ANTXR1, ARHGEF17, CACNA1C, CALHM2, CALHM5, CD93, COL12A1, COL1A1, COL1A2, COL3A1, COL4A1, COL4A2, COL5A1, COL6A2, COL6A3, DCLK1, DPYSL3, EDNRA, ESAM, F2R, FBN1, FSTL1, HDGFL3, HEPH, IGFBP7, IRAG1, JAM3, LHFPL6, LOXL2, LRRC32, MAP1B, MCAM, MEF2C, MMP2, MXRA5, NID2, NOTCH3, OLFML2A, PCDH12, PXDN, RHOJ, SPARC, SYT11, TCF4, TGFB1I1, TSHZ3, VIM, ZNF521
Column: Table2.XLSX-SPARC_positively_related_genes-Target_Gene_Attribute
Caption: Click here for additional data file

Genes (40): ASPSCR1, BNIP3, C17orf58, C19orf73, CCL15, CDK5RAP3, COQ8A, DHRS13, DPY30, DUS1L, EBP, EIF2B4, FOXA2, GAS2, GCAT, HEXD, HNF1A, HSD17B3, IFRD2, LCN12, LRRC45, MLXIPL, MMAB, MPST, NPRL2, NT5C3B, PCYT2, PFDN6, POLDIP2, POP5, PROC, PRODH2, RFNG, SFXN5, SLC2A4RG, SLC68A1, SS18L2, TCEA3, TF, VSNL1
Column: Table2.XLSX-negatively_related_genes-Target_Gene_Attribute
Caption: Click here for additional data file

Paper: PMC8668270
